Paper: PMC4609060
Source: Rummagene, which extracts columns of genes from supplementary tables. Genes are given as human symbols even where the study used another organism, and not in the table's order.

Column: 13104_2015_1567_MOESM1_ESM.xlsx-Additional_file_1B-Unnamed_1
Genes (36): ACVR2B, ADD2, CD24, CNMD, CRABP1, CRIPTO, CYP26A1, DNMT3B, DPPA4, DSG2, EDNRB, FGFR2, FOXH1, GABRB3, GAL, GPM6B, GPR19, ITM2A, KIF5C, LEFTY1, LEFTY2, LIN28A, MPPE1, MYCN, NANOG, PIM2, PLP1, PODXL, POU5F1, PTPRZ1, SEMA6A, SNCA, SOX15, SOX2, TNNT1, ZIC3
